Gene lists read by software from the paper's tables and supplementary files (Rummagene). Names were converted to human gene symbols, whatever the organism studied; row order is not kept.

Genes (12): AGPAT4, ANGPTL6, DNMT1, EIF3G, FHIT, HS3ST1, P2RY11, POMGNT2, PPAN, SLC22A2, TCF4, TMX3
Column: pcbi.1005556.s014.xlsx-Sheet1-Gene_product
Caption: enhancer activity—in adipose tissue and in blood or cardiovascular tissue, respectively. Gene Ontology analysis [40](**S4 Table**)  Summary of gene ontology analysis for the LP(a) and MI interaction association results.Gene symbols for the closest genes (Tables 2 and 4) were used as search terms on the gene ontology website. Searches were limited to GO terms relating to Homo Sapiens and biological processes.(XLSX)  Click here for additional data file

Paper: PMC5478145
